Paper: PMC11668284
Gene lists read by software from the paper's tables and supplementary files (Rummagene). Names were converted to human gene symbols, whatever the organism studied; row order is not kept.

Column: BST-52-2253.nxml-Table_1-DUB
Genes (12): UCHL1 USP11 USP14 USP22 USP25 USP29 USP33 USP5 USP51 USP7 USP8 USP9X

Column: BST-52-2253.nxml-Table_2-DUB
Genes (6): OTUB1 USP10 USP19 USP28 USP38 USP43
